Paper: PMC5581063
Source: Rummagene, which extracts columns of genes from supplementary tables. Genes are given as human symbols even where the study used another organism, and not in the table's order.

Column: oncotarget-08-52708.nxml--Gene; oncotarget-08-52708.nxml--SNP
Caption: the type of fluorescent signal. Information on the sequencing primers is shown in Table **8**  Sequencing primers of the 15 SNPsmiR-146aMDS1-EVI1XPCHCG9MMP2SPLUNC1HLA-FGABBR1TP53IL-10MDM2GSTM1
Genes (10): BPIFA1, GABBR1, GSTM1, HLA-F, IL10, MDM2, MECOM, MMP2, TP53, XPC
